Gene lists read by software from the paper's tables and supplementary files (Rummagene). Names were converted to human gene symbols, whatever the organism studied; row order is not kept.

Genes (9): LAP3, MRM1, TSN, ADAMTS16, ERBB2, UTP6, TAOK1, SSTR2, MKS1
Column: 1471-2407-13-351-S1.docx-1-Gene
Caption: As shown in Additional file **1**  Additional file 1: Table S1List of the antibodies used for immunohistochemistry according to the french and AFAQAP guidelines. Table S2. List of primers used for the qPCR method. Table S3. Distribution of the 766 cases analyzed by double probe FISH expressed as HER2/CEN17 ratio with a cutoff set at 2 with respect to the CISH, SISH, and QPCR alternative techniques. Table S4. Predictive value of each alternative technique compared with FISH expressed as HER2/CEN17 ratio with a cutoff set at 2 in the overall population (n=766) and in the IHC 2+ subpopulation  Click here for file

Paper: PMC3729815
